Source: Rummagene, which extracts columns of genes from supplementary tables. Genes are given as human symbols even where the study used another organism, and not in the table's order.

Genes (143): ACACA ACVRL1 AKT1 AKT2 AKT3 ANXA1 ANXA7 AR ASNS ATM BAK1 BAP1 BAX BCL2 BCL2L1 BCL2L11 BECN1 BID BIRC2 BRAF BRCA2 CASP7 CAV1 CCNB1 CCND1 CCNE1 CCNE2 CDH1 CDH2 CDH3 CDK1 CDKN1A CDKN1B CHEK1 CHEK2 CLDN7 COL6A1 CTNNB1 DIABLO DIRAS3 DVL3 EEF2 EEF2K EGFR EIF4E EIF4EBP1 EIF4G1 ERBB2 ERBB3 ERCC1 ERRFI1 ESR1 ETS1 FASN FN1 FOXM1 FOXO3 G6PD GAB2 GAPDH GATA3 GSK3A GSK3B HSPA1A IGFBP2 INPP4B IRS1 ITGA2 KDR KIT LCK MAP2K1 MAPK1 MAPK14 MAPK9 MRE11 MS4A1 MSH2 MSH6 MTOR MYC MYH11 NF2 NOTCH1 NRAS NRG1 PARK7 PCNA PDCD4 PDK1 PEA15 PECAM1 PGR PIK3CA PIK3R1 PIK3R2 PRDX1 PREX1 PRKAA1 PRKCA PTEN PXN RAB11A RAB11B RAB25 RAD50 RAD51 RAF1 RBM15 RICTOR RPS6 RPS6KA1 RPS6KB1 RPTOR SERPINE1 SMAD1 SMAD3 SMAD4 SQSTM1 SRC SRSF1 STAT5A STK11 STMN1 SYK TFRC TGM2 TIGAR TP53 TP53BP1 TSC1 TSC2 TUBA1B VHL WWTR1 XBP1 XRCC1 XRCC5 YAP1 YBX1 YWHAB YWHAE YWHAZ
Column: aging-14-204323-s003.docx-0-Gene
Caption: which were significantly associated with ACSF gene family in HCC from the cBioPortal tool (**Supplementary Table 2**)

Paper: PMC9596203
